Paper: PMC10085987
Gene lists read by software from the paper's tables and supplementary files (Rummagene). Names were converted to human gene symbols, whatever the organism studied; row order is not kept.

Column: 41398_2023_2413_MOESM11_ESM.xlsx-Supplementary_Table_7-Unnamed_12; 41398_2023_2413_MOESM11_ESM.xlsx-Supplementary_Table_7-Unnamed_13
Caption: 1458 SNPs, 635 are found in protein coding regions of 550 genes (Supplementary Table **7**)  Supplementary Table 7
Genes (538): ABAT, ABCA10, ABCG1, ABLIM1, ACO1, ADGRB3, ADTRP, AFF1, AFF3, AGT, AKAP6, ALPK3, ANKRD10, ANKRD44, ANKS1B, ANO4, APBA1, APP, ARHGAP44, ARHGAP9, ARL15, ASB7, ASIC1, ASIC2, ASXL2, ATF3, ATP10D, ATP11A, ATP1B2, ATP8B4, ATRN, ATXN1, ATXN7L1, AUTS2, AVPI1, B3GALT1, B4GALT6, BAALC, BATF2, BCAS3, BCL11B, BDH2, BHLHA15, BIK, BLNK, BMP6, BPIFA3, BPIFC, BRAF, BTBD9, C2CD5, C4orf50, C6orf118, CA10, CABLES1, CABLES2, CACNA1S, CACNA2D1, CACNA2D3, CACNB2, CADM2, CADM3, CADPS, CADPS2, CALN1, CAMK1D, CATSPERE, CCBE1, CCDC149, CCDC178, CD274, CD93, CDH11, CDH13, CDHR3, CDYL2, CELF2, CELF4, CEP112, CEP164, CERS3, CFAP99, CFLAR, CHCHD3, CHD9, CHL1, CHST11, CIBAR2, CLYBL, CMIP, CNTN4, CNTN5, CNTN6, CNTNAP2, CNTNAP5, COBLL1, COCH, COG2, COL13A1, COL25A1, COLEC12, COP1, CORIN, COTL1, CPA6, CPLX1, CPXM2, CRACR2A, CREB3L1, CREB5, CRISPLD2, CROCC, CRTC2, CRY2, CSMD1, CSPG5, CTBP2, CTNNA2, CTNNA3, CTNND2, CTPS1, CTSO, CTU2, CYP39A1, CYRIB, DAB1, DEPTOR, DGKB, DGKG, DGKI, DHX30, DISC1, DLC1, DLGAP1, DLGAP2, DNAAF9, DOCK2, DOCK3, DPF3, DPP10, DPYD, DSCAML1, DTHD1, DTNA, DTNBP1, EBF2, EDIL3, EEPD1, EFNA5, EFR3B, ELMO1, ELOVL6, EML6, ENTREP1, EPB41L3, EPHA5, EPHA6, EPHB2, EQTN, ERBB4, ERGIC1, ETFA, EVC2, EYS, FAM107B, FBXO32, FBXO8, FFAR4, FGF12, FHIT, FLT4, FMN1, FNDC3B, FRMD1, FRMD4B, GABRB2, GABRG3, GABRR2, GALNT10, GALNT14, GALNT16, GALNT18, GAS7, GCNT2, GDF2, GEN1, GLCE, GLI3, GLIS3, GNAL, GNAO1, GNG7, GPA33, GPC5, GPD1L, GPM6A, GPR137B, GRAMD1B, GRID2, GRIN2A, GRK5, GRM1, GRM7, HDAC9, HEPHL1, HIVEP2, HLCS, HNRNPA1L2, HPCAL4, HS3ST3A1, HSP90AB1, HTR7, HUNK, IGF2R, IGSF11, IL4R, IMMP2L, ITGB2, ITPKB, ITPR2, JADE2, JARID2, JPH3, KANSL1, KCNA4, KCNH1, KCNH5, KCNMB2, KCNQ3, KCTD1, KDM4C, KIAA0513, KIF17, KIRREL3, KLHL1, KLHL26, KLHL3, KMT5A, LAPTM5, LASP1, LDB2, LDLRAD4, LINGO1, LNPEP, LPP, LRMDA, LRP1B, LRRC4C, LRRC7, LRRC75A, LRRTM4, LTBP1, LYRM1, MACF1, MACROD2, MAGI2, MALRD1, MAP1B, MAP2K5, MAPK1, MARCHF10, MARCHF4, MARCO, MARK4, MAST4, MCHR2, MCTP1, MECOM, METAP1D, METTL24, MFHAS1, MGAT3, MGAT4A, MGAT4C, MGLL, MICU3, MIMS1, MITF, MLLT3, MMP16, MPHOSPH9, MPPED2, MRO, MRPS27, MSI1, MTHFD1L, MVK, MYO16, MYO18B, MYO1D, MYO5C, NAV2, NAV3, NCAM1, NCKAP5, NCOR2, NCS1, NEDD4L, NEGR1, NEK11, NGFR, NIPAL2, NKAIN2, NOD2, NOL11, NOL4, NPAS3, NPSR1, NPTXR, NRG1, NRXN3, NTM, NUP210L, NWD2, NXPH2, OBI1, OPCML, OPN3, OR9Q1, OS9, OSBP2, OSBPL10, OSBPL5, PABPC4, PACC1, PADI2, PAK6, PANK1, PAPPA2, PAPSS2, PARD3, PARP12, PATJ, PAX3, PBX1, PCDH9, PCSK2, PDE11A, PDE1A, PDE1C, PDE9A, PEBP4, PES1, PGM2, PGM3, PIK3R1, PINX1, PKNOX2, PKP4, PLA2G7, PLCB1, PLXNC1, PNPLA1, POLK, PPARG, PPARGC1A, PPARGC1B, PPFIA1, PPFIA4, PPM1E, PPM1H, PPM1L, PPP3R1, PPTC7, PRCD, PRDM15, PRKCQ, PRKD1, PRKG1, PRKN, PRPSAP1, PSME4, PTN, PTPRM, PTPRT, PUM1, PXDC1, RAB12, RAC1, RAP1GAP2, RAPGEF2, RAPGEF4, RAPGEF5, RBBP6, RBFOX1, RBMS3, RELN, RIC1, RIPK4, RNF122, RNF183, RNF20, ROBO2, RORA, RP1L1, RXRA, RYR2, S1PR3, SACS, SASH1, SBK1, SCARA3, SDC3, SDCCAG8, SDK1, SDK2, SEC23IP, SEMA3A, SEMA5A, SEMA5B, SEMA6D, SEMA7A, SERINC5, SERPINA4, SETMAR, SFXN1, SH3GL2, SHLD1, SIGLEC15, SLC16A12, SLC20A2, SLC22A24, SLC24A3, SLC25A24, SLC35D4, SLC38A1, SLC38A12, SLC44A5, SLC67A1, SLC8A2, SLCO2A1, SLFNL1, SLIT3, SMARCA2, SNCA, SNRK, SNRPA1, SNRPN, SNX25, SORCS2, SOX5, SPTLC1, SRGAP1, SRRM4, SSBP4, ST3GAL1, ST3GAL3, ST6GALNAC3, STAB2, STK4, STON1-GTF2A1L, STON2, STOX1, STRA6, SUSD4, SYPL1, SYT16, SYT9, TANGO2, TANK, TAP2, TBC1D9, TENM3, TEX14, THADA, THSD7A, THUMPD3, TIAM1, TLCD4, TLCD4-RWDD3, TLN2, TM9SF4, TMEM132B, TMEM132C, TMEM132D, TMEM135, TMEM154, TMEM245, TMEM259, TMEM260, TMEM44, TMOD1, TMTC2, TNFRSF11A, TNPO3, TOGARAM2, TPD52L1, TPGS2, TPK1, TPRG1, TRHDE, TRPS1, TSHZ2, TSNARE1, TTLL11, TWSG1, TXNDC11, TXNRD3, UBASH3B, UBE2Q1, UBE3D, UBR2, ULK4, UNC5B, USP24, USP40, USP6NL, VCAN, VPS13B, VPS13D, WDR86, WIPF3, WNK1, WNT2B, WNT9B, WSCD2, WWC1, XIRP2, XPO4, ZC3H18, ZCCHC7, ZDHHC14, ZDHHC3, ZEB2, ZFHX3, ZFP64, ZMAT4, ZMIZ1, ZNF200, ZNF254, ZNF354A, ZNF423, ZNF557, ZNF592, ZNF596, ZNF804A, ZNF831, ZNRF3
